Paper: PMC3737281
Gene lists read by software from the paper's tables and supplementary files (Rummagene). Names were converted to human gene symbols, whatever the organism studied; row order is not kept.

Column: v1.xml-Table_1-Gene
Genes (5): STAT5A, STAT5B, MUC1, CSN1S1, ELF5
